Source: Rummagene, which extracts columns of genes from supplementary tables. Genes are given as human symbols even where the study used another organism, and not in the table's order.

Genes (5): CNNM2 AS3MT CYP17A1 NT5C2 BORCS7
Column: v1.xml-Table_1-Gene

Paper: PMC2862143
